Paper: PMC4578732
Source: Rummagene, which extracts columns of genes from supplementary tables. Genes are given as human symbols even where the study used another organism, and not in the table's order.

Column: v1.xml-Table_6-Genesymbol; v1.xml-Table_7-Genesymbol
Genes (47): ACTB, ACYP1, ATP1A3, ATP2A2, ATP2B2, ATP6V1A, CACNB4, CAMK2G, CNTN1, CSNK1G2, CTBP1, CYP2A13, GABRB3, GAPDH, GDI2, KCNAB2, KLHDC3, MAP2, MAT2A, MBP, MEF2C, NF2, NRCAM, PAK1, PLD3, PLP1, PRKACB, PRKCG, PTPRS, RAB3A, RAB6A, RASA1, RGS4, RHOB, RORB, RUNX1T1, SLC3A2, SNAP25, SRSF3, SYN1, THRA, UBAP2L, UBE2D3, UBE2S, VDAC1, YWHAZ, ZBTB18
